Source: Rummagene, which extracts columns of genes from supplementary tables. Genes are given as human symbols even where the study used another organism, and not in the table's order.

Genes (21): CFL1, COMMD7, CST3, DBI, GANAB, GSTP1, H4C3, IFITM2, MT-ND1, MT-ND2, MT-ND4, MT-ND4L, MT-ND5, NRM, PKM, PLP2, PRDX2, PRKCSH, RPL21, RPS25, UQCRQ
Column: pone.0064748.s004.doc-0-Gene
Caption: these presented very low log fold change (LogFC) values (minimum 0.5 and maximum 1.5) (**Table S1**)  Differentially expressed genes (p-value ≤0.005) in control Schwann Cells versus M. leprae -infected Schwann cells for 24 hours. (DOC)  Click here for additional data file

Genes (18): CACNG7, CHMP4A, CISD1, CWC15, ECHS1, KRT31, NDUFB10, NR0B2, OXA1L, PIN4, RPS13, RPS3A, SERPINE1, SLC16A3, SLC25A28, SPOCD1, TPI1, WDR83OS
Column: pone.0064748.s004.doc-1-Gene

Genes (28): BAD, BAK1, BCL2, C6orf136, CCL2, CCL3, CCL4, CCL5, CCL7, CXCL8, IDO1, IDO2, IL10, IL1A, IL6, LDLR, LPL, LRRK2, LTA4H, MIF, NINJ1, NOD2, PINK1, RIPK2, SOD2, TNF, ZNF79, ZNRF1
Column: pone.0064748.s005.doc-0-; pone.0064748.s006.doc-0-
Caption: were not detected among THP-1 cells infected with any of the BCG strains used (**Table S2**)  Normalized values of gene expression in THP-1 cells either uninfected or infected with BCG Danish, BCG Moreau or BCG Pasteur strains at a MOI 2∶1 for 24 hours (n = 10). (DOC)  Click here for additional data file

Paper: PMC3683049
